Paper: PMC10849503 (part 2 of 2)
Gene lists read by software from the paper's tables and supplementary files (Rummagene). Names were converted to human gene symbols, whatever the organism studied; row order is not kept.

Column: media-3.csv--gene_name
Genes (1914): SH3BP2 SNN MRNIP EIF2S1 LY6E RBM26 TTBK1 RAD9A TNC NCKAP1 HERC2 EMC3 ARAP1 ZNF442 TSEN15 ATP2A2 LIAT1 GOPC PTPRD POPDC3 STX5 MCUR1 HELQ RITA1 B3GNT4 RAE1 NAMPT SIN3A PDS5B USP30 MAVS NADSYN1 NSD3 SETDB1 WDR55 SRSF12 CFAP418 PHC3 PTGES3 RFESD KDM2A RPUSD2 FAM149A TMEM170A TMEM268 MRPL35 FGF13 GNB5 E2F5 TLCD4 DNAJC18 CCDC92B MRPL44 REPS2 GABPB1 ATPAF2 NOPCHAP1 ZNF230 C5orf34 CYB5D2 TM9SF3 SLC25A51 SAR1A HLA-A CIAPIN1 MTHFD1 UBE2Q1 DUSP10 KLHL5 ARMC2 DNAJB9 ZDHHC7 MICAL3 WDR73 LMBR1 RRP15 DECR2 SF3B1 MSANTD1 HEMK1 PEX6 NARF RBFA UBE2I SDK1 ZNF704 GSR PXYLP1 FRAT1 THG1L BNIP3 SLC25A3 EPHA8 GTF2A1 SENP5 PSMD11 PPIG HES7 DEF8 SAP30BP SPATA2 ZNF354C ZXDC SORBS3 SF3B3 NARS2 SEC62 FLT1 DUSP8 LMF1 KHNYN MESD GDAP1L1 RBFOX1 SAMD5 SOX6 CTDSPL2 ZC3H13 FAM162A FKBP7 ZNF207 BCDIN3D COPS2 TMEM69 SEH1L STARD3 RASGRP2 CCND1 IFNAR1 PTPRM TENT2 NUCB2 GVQW3 LHPP ATMIN ALPK3 ETV6 ACAT2 EPS8 ZNF782 RMND5A ZNF780A PJVK ZNF501 ANKRD9 CPPED1 GPRC5B CKAP2 XKR6 MTF2 TSC22D2 ZMYM2 LNPK ATM KATNAL2 DIP2A NUP107 SPRTN MORC4 SMC3 RNF2 DCUN1D3 FBXO22 FGD5 ZNF783 ASB3 ZFTRAF1 MYSM1 SERAC1 TMEM185A MZT2A DHRSX SMCHD1 MAPRE2 GMPS DDX42 RNF44 FKTN DAZAP1 BACE1 DPH3 PRELID3B CENPC DENND10 U2SURP SAR1B NT5E RBM8A SH3D19 SLC2A11 ING5 ZKSCAN4 PAQR8 CACNA2D3 ARHGAP22 OAZ1 SRR DESI2 PEX5 UQCC2 FNDC3B TM9SF4 SUB1 SLC22A23 AP1B1 SIRT1 ESS2 FOXP2 PHKB TBC1D1 LY6G5C SUSD4 RIPK2 MRTO4 WAC PLCE1 SLITRK1 MOSPD3 FBXL20 MIA2 CDC40 KRR1 VWA5A PKIB CDKN2B EFNB1 DDA1 ATP5MJ PTPN9 TIMCC SPTBN2 ZFAND4 CLPTM1L SERPINB9 IL20RB SLC38A9 MPDU1 UBR2 MAN2A2 ZNF100 SYP OPN3 PMEPA1 PIK3C3 ZEB2 MBOAT7 PCM1 LRRN4CL PCF11 STIM2 UPF3A WDR72 ELMO1 SLC35F5 FXN GPR137B KIAA1958 PGAP6 CACNA1B LRRC28 SPPL2B HNRNPUL2 ZNF283 NDUFS7 EPC1 EXOSC7 LRRC3 STMN2 KCNK2 ZNF562 NFATC1 SLC67A2 USPL1 SCYL2 ODR4 RAB3IP ZNF322 SORD ZNF737 FBXL3 MINDY4 RHEB KMT2D RAB1A CHMP4B CEP44 MAPRE1 TSPYL4 EIF1AD ATP6V1E2 CATSPERQ ZNF765 EGLN3 THOC3 SLF2 SRPK1 PRDM10 DRC4 LRP3 OLFM1 DLGAP1 SCAMP2 KCNC2 TTF2 SEMA5B MEF2A MCTP1 LACTB HECW1 ST7L MRPS33 DPYSL5 ATXN7 PLXDC2 TMSB15B HEXIM1 IKZF5 DNAI4 FKBP5 MAT2B VPS36 ADCYAP1 SLC36A4 ENTR1 VPS35 VWC2 EMC10 STX6 VHL PNO1 GTF2H3 SPRED1 DNAJA2 VBP1 MCF2L2 ACAA2 ABCB10 EPPK1 ATPAF1 ZNF623 CCNYL1 MIER2 MYD88 GOLGB1 ZFP30 HDX ZNF789 ODAD4 MDM4 ZFP64 KMT5B SETD6 TLX2 CD47 TGFBR2 SEC63 RPL22 NEFL SLC35B4 FBXO25 MKNK1 POP1 PRSS12 SERPINB8 ANKRD44 ZDHHC9 DNAAF11 NDUFA9 ZNF577 CCDC152 C14orf39 ALG13 SMAP1 ZFAND3 FILIP1 KANTR PGBD2 CA5B EIF4EBP2 LRATD1 KCNC4 SLC41A2 POU4F1 LYRM2 ZNF655 EFCAB5 SSBP2 TOX4 LUC7L3 CHN1 SLC24A3 PRR5-ARHGAP8 AFG1L IKBKB NEGR1 ZDHHC24 GTF3C4 CYP26B1 AGFG1 NGB JRKL PSENEN GLB1 CTIF BTBD7 CBLN1 WDR4 SIKE1 TMEM39A PRPF4 SCUBE1 EML1 DONSON METTL9 TXNDC15 AGBL5 SLC44A1 ABHD14A ATR ZDHHC17 EGR1 RAB8B ZNF135 NDUFA6 RNASEH1 TRAM2 SUGT1 HMX1 TMEM43 APIP HTRA2 NBPF8 UTP3 GRK4 ZFP2 NDUFAF4 HNRNPDL FLOT2 ZSCAN12 TMED5 KRT222 LRRC37B RAP1GDS1 UBASH3B KAT14 ELAPOR2 SAYSD1 USP7 STARD3NL TBC1D31 MRPS25 SELENOI NAA25 ARPIN PCBP3 PCDH8 HACD1 MAPK10 DIDO1 WDR41 NKX6-1 RANBP2 MARCKSL1 VLDLR HGSNAT ADAM22 HNRNPLL SMIM10L2A TCFL5 ASAH1 ARF6 RPS6KB1 GTF3C3 CCNY CRTAP PPP1R11 ELAC1 EPS15 PDGFA TOGARAM1 NSD1 DCLRE1B HMG20A DROSHA MLH3 COA5 ZNF843 PGRMC2 ANKRD10 SEZ6L HIVEP3 MCTS1 DTWD2 LINGO2 MBOAT2 FBXW8 RPS15A RNF114 SLC22A5 GABPB2 EPM2A ARIH1 EFCAB11 HSPA4L TIPRL IRGQ IL6ST PCDHB10 INPP5F PLCB1 NDST4 ZPR1 B3GAT2 PKIA TRIM44 JARID2 GORASP2 MON1B NLE1 ATXN3 SALL1 TRAPPC2B CPSF6 ERVK3-1 HLA-DMA STK3 GPR173 VAPA MSMO1 PPIF BRAP ZNF211 TRMT2A SPRY3 HADHB EARS2 TCF12 ARPC5L MXI1 L2HGDH DGAT2 ZNF717 SEL1L3 NECTIN3 RPN1 ABCF2 CEBPG CTNNA1 AP1M1 ZNF438 PAIP2 DCTN5 KCTD13 CEP128 TBC1D20 YY1 EIF3M PRIM1 KIAA0513 DDX25 CINP FBXL2 EXTL3 ANXA7 ZNF333 ALG10B THOP1 IRAK4 MB21D2 ZIK1 AMZ2 ELP5 RAMAC FAM110B C17orf67 ALDH5A1 SUMF2 UVRAG ADCY5 SHANK2 CD68 AP2A2 YIPF6 SZT2 FOXP4 TBCCD1 YTHDC1 DIAPH2 FAR2 RPL23A CELF2 TAF10 ENGASE ZKSCAN7 LIX1L PRKRA LIMA1 AFG3L2 NEK10 CCDC47 EID2B CBFB SWT1 ITPK1 RAB10 DNMT3A ABCC5 FLAD1 SAMM50 LMBRD1 CCDC106 NCAPG KLF7 SLC68A1 SNX1 ME3 APCDD1 KATNA1 CYFIP1 MAP4 NIPSNAP2 LONP2 DCUN1D5 BMS1 MRPL33 ACD CYRIB TMEM184C DAPK1 FCHSD1 FTCDNL1 ELOA CSTF2T RILPL1 INF2 PHLDA1 DPH5 ATAT1 HMGB3 ZNF493 CALU PPP4R2 RCBTB1 CD99 GRK5 LARP4 RNF150 PLD5 FECH KDM5D OXR1 SCN9A PHB1 CCNG2 BROX GPLD1 GPN2 NCAPH GNB1L CREB5 GPAT4 PELO FBXO9 TRAF4 ZNF571 LPCAT2 DPF2 FBXO42 ELAVL4 NIPA1 PRDX6 NUFIP2 TGFBRAP1 KLHL4 TIMM10 TOR1AIP1 NDC1 DMXL1 P4HTM ARHGAP39 CDC6 PIGN SLC22A4 ANTXR2 RBM41 ME2 UBE2H SMC1A P3H1 UTP15 LRCH1 NT5DC1 CFL2 AFTPH NDST3 VPS4B VSTM2B SNRK QTGAL RAB6D TRIM69 RSBN1L WDHD1 SGK1 ZNF180 PINX1 CPLANE1 CUL2 SLC6A8 SPATS2 IRF2BP2 CHMP6 LARP4B ZC3HAV1 ABHD13 CCNB1 RBCK1 ATF1 PDZRN3 ZNF93 GPATCH8 EPS8L2 DCAF11 QSER1 MTCH2 FGD4 TMOD1 IMP4 KIF26B DCAF1 PLAA ADH5 GPT2 TMEM107 DZANK1 ABHD18 ZBED8L BRD4 UBE2E3 PPP2R5C SEC61A2 ZNF224 DUSP15 CEP63 SFT2D3 CDC23 PEX19 STN1 ATL2 FAM228B IQSEC2 ZNF382 AMER2 RAP1A GPI CRACD KBTBD3 ZNF473 COG3 SPPL2A G6PD YARS2 CCDC62 DDHD2 RAB27A MAN1C1 ZNF599 CIAO1 KLHL32 NECAP2 TMEM271 MAU2 STC2 TCP1 GLRX5 PLEKHJ1 CTSO RGS3 ZNG1F NOM1 RRAGD GNA12 FBXW2 MOCS3 ZNF777 HS3ST3B1 PRKAA2 KLHL29 KCTD9 TRAF6 KNSTRN C12orf76 UBE3D NME6 SULT1A3 ANKRD6 ZNF263 NDUFB3 TLN1 CALCOCO1 SNRNP200 SART3 AZIN1 RAB23 CORO1C NEBL N4BP3 ACSL3 ZNF470 ZNF462 EVI5 ELL CFAP36 CDC25C WTIP TMEM101 MEAK7 SPART NMNAT2 SLC30A7 DYNLT3 UBE2R2 ALDH16A1 BAALC MYO5B C21orf91 TTC9 SEPTIN8 GID8 SLC25A16 NAA40 PIM1 CC2D2A POU6F1 NABP1 SPAG9 AGO4 DYNC1LI1 IPO9 ADGRA3 CAPS2 BRINP3 GPR63 PAK4 JMJD6 MRPS11 ELOVL6 ATF6 CNOT10 FOXK2 NMNAT1 SYT7 MKKS STMP1 PTGS1 GPBP1 WSCD1 NIP7 TBX2 PRDM2 PCDH12 IMPACT GLUD1 POLR2K SSU72 ZC3H7B GPR139 TP53BP1 SC5D ZNF680 NCOA7 PMEL SERGEF RBBP6 ADPRHL1 SP3 BAG2 JAKMIP2 STK10 NRDE2 IL11 LDAF1 TDG TSPAN6 TMEM97 ISG15 TAB1 ZMYND19 BRAF SLF1 PLRG1 ATF7IP2 ZC3H14 CARF FAN1 DBNL CLPB NTNG1 PPP3CB GAREM1 ERCC8 CLGN MBD2 ZNF543 TMEM185B GPR180 CRKL TLCD5 CD2BP2 CNPY3 HOMER2 COQ7 SLC25A53 PSD2 GPM6B KLHL24 CUL4A OTUD7A NENF WDR36 NUTF2 CAST CSTF3 TSGA10 NAT16 POLR1C RNF212 USP25 AKT2 POP4 LRRC66 NDUFA5 KIFC3 TFDP1 ZNF282 NCOR1 STAG1 TK2 LIMD2 FBXO16 PLAGL2 DPY19L4 DRG1 RPS6KA3 HSPBP1 RAB33B KIAA2013 IRS2 GALR1 RALGPS2 ZNF484 SLC44A2 PSMD8 DNAJC13 EIF1 ZNF721 REEP3 SRRD HDDC3 ZNF532 C15orf61 SMARCA1 WDR3 EMP2 FBXO48 RPL7L1 MPRIP ITFG2 COPB2 HNRNPR CRAT CDKL1 ALS2 RWDD2A FN3KRP FARP1 ZNF451 ZNF107 KPNA5 ZNF436 RER1 SDCBP TRIM36 SPATA7 CHST11 KPNA6 USP19 LHX9 LRRTM4 MTBP RXRG CFAP251 GALNT2 TPST2 MDC1 SRSF7 PCCB OSER1 NPTX1 STX3 FBXO38 N4BP1 MDGA1 ARNT CYB561A3 PANX2 SPMIP4 NET1 CADPS ECPAS CDC34 SCAMP1 AKAP8 NGLY1 NKRF GNAS BTD AP1S2 TNFAIP1 SEC22C KPNA4 PATL1 TAOK2 SREK1 FARP2 VWC2L KDM4C ARK2C AQR SMAD4 PSMG4 SLC25A4 PPIL2 MPND LAMP1 NUTM2E SAMD1 ATG4C GRIK4 RET LAT PLPP5 BEND5 MUC19 TBPL1 C18orf21 RNF216 CAPRIN2 ULBP3 DDX5 SLC9B1 USP46 HS3ST5 TOX TMEM127 HNRNPA0 PPP3CA BRWD3 DOP1A TARS1 TMCC3 PPP6R2 RCCD1 PCDH1 SLC9A2 RPA1 RGP1 LDAH TMEM255A CD55 SFPQ PPP2R2D ACAT1 SCARB2 RABGAP1 CAMSAP1 SSBP4 ZNF555 SLITRK5 HSPA1L CREG2 GOLGA7B SETD9 SNRPB2 RYK FGFBP3 ZNF827 GABRB3 FAM114A2 PTPRN2 BCL7C TECTA LTBP3 NAPG CD58 MAX ZNF268 ERCC6 PSMA5 CEACAM21 ZMAT2 SMIM15 TMEM209 TRAF7 SPRYD3 TIAL1 SLIT3 RIOK2 FKBP3 MIB2 AGBL4 PHKA1 AGPAT3 NXPH3 CCDC71L WDR33 ASPHD1 EPHA5 TIRAP KIAA0825 MAPKBP1 RTKN2 SYNE3 RAD51D FYN DIS3 PLA2G6 INPP5E C11orf87 UBE2A FRMD4A SPTB ATAD5 RNF141 CHKB TCEAL4 MTPAP MCRIP2 GALNTL6 ENAH NSUN4 FSTL4 TRIM3 ENSA CTNNBIP1 PAK2 ARMC8 GNA13 NR4A2 CCR10 SHISA6 EPG5 DSEL ZFP1 CCDC7 AUTS2 PNPT1 NR2C1 PIGL RBM33 AK5 MED29 CLN5 TMEFF2 EXOC3 CLCN4 MLLT10 SLC8A3 C2CD2L FZD3 LSM8 ZMYM5 PTPN14 ATP7A CHPF2 GEMIN6 TTC21B DNM1L RAD51C MTRES1 RUNDC3A ZMYM6 NMRK1 ZFPM1 TOLLIP LRFN1 SSR1 OLA1 SUSD6 SSX2IP CTNNAL1 THAP2 NAV1 AOC2 NME4 NCBP1 GLS MICOS10 LPCAT4 TUSC3 COCH CEP68 IGDCC4 UBE2J2 ZCCHC7 NDFIP2 BNIPL GLT8D2 PDK2 SHANK3 TBCK PPP1R3F MATCAP2 FKBP15 TUBE1 LGI2 CCDC25 AQP11 FHIT MMS22L DCP1A ST6GALNAC3 STRIP2 CAVIN4 LARP6 RND2 ZNF548 MSL2 PRXL2C CCT6A KIF1C DIRAS1 HUS1 PEX3 EGFR BMP2K UBXN8 FAM241A H3-3B CLEC16A TAF1A NIT1 TYSND1 PGAP4 HIF1AN FBXL4 ATF3 SLC25A42 POFUT1 ANKRD12 ZNF75A PDS5A NFE2L1 NTNG2 MRPL52 TRIO RAB21 RECQL5 TEX30 ARHGEF1 SEMA3A XPNPEP3 SRSF5 HTATIP2 ZFR2 MDH2 TMEM170B PCDH17 RAG1 RABL3 ANKS6 RPS6KC1 PSEN1 PML ADNP CSRNP2 GFM1 AVEN IGSF9B PEAK1 INTS10 SNAP29 ARPP21 GSTO2 DHX57 AKAP12 PPM1H UBIAD1 DCAF10 POLN SLC10A4 LAMC1 GPCPD1 MAPK8IP2 LDLRAD4 IFT38 RBMS3 NKAP USP3 GPRIN2 ABITRAM TRMT1L MADCAM1 CYP2U1 LAMP2 CHRNA5 ABI1 ADRA2A ARL8B ACSL6 GFER POLH COMMD2 CRTC1 AKIP1 PACS2 ANKRD28 FOXP1 AP3B1 PPOX SLC35D1 MEF2D CTNND2 IER5L TXNL1 TBC1D8 JAG1 TMED4 TRIQK MEF2C DCAF6 VAMP4 GPR161 WDR59 TMOD2 PCMT1 EMB OSBPL6 ACTN2 ZNF766 DOK1 PYROXD2 ARSG FMNL3 EFHD2 CCDC24 GPR35 AGPAT4 POLR3G CA11 HSPA4 ST8SIA3 KCMF1 PURA SPPL3 PPIA ITSN1 DLK2 ZNF497 CNOT8 GSE1 ATG7 AMOTL2 EPB41L1 RNF123 INTU COQ4 PRR3 RBAK-RBAKDN PNRC2 GSPT1 ENY2 MRPS23 EP400 CAND1 TAP2 SOCS5 GREB1 VPS13D BLOC1S5 BDH1 DMAC1 ZNF345 PSME4 COX11 AMMECR1L ADCY8 RBBP4 AP1AR PWWP2A PILRA ZNF35 TMA16 SCO1 UBE2L3 ZNF217 CALB1 METAP2 PIK3CA MTR POLDIP2 FRMD5 GRIP2 TMEM18 GNG4 NEMP1 ABCB7 SLC13A3 HMBOX1 PPHLN1 DDX21 SLC35B3 GCFC2 CCDC90B HPS1 PCGF3 WDR18 SEC14L1 ELP3 LRRC49 ELFN1 ELP2 KDSR RPAP3 SLC2A3 C6orf89 BAIAP2 GINS3 ETS2 PIK3IP1 RP2 TLCD3A DCLK3 SLC19A1 PPP1R1C DNAJC15 SURF6 CHRNB2 LRCH3 TSHZ2 MRPS16 MFSD2B PPP6R3 DENND3 NEDD4L KHDC1 CACNB4 INIP CREB3L2 CLMN ZNF423 IPO11 RGS12 ANKEF1 PLEKHA6 NTS RPP30 RUFY2 NSL1 BTN2A2 FEM1A MROH1 NUDT16 TVP23A QRSL1 NUFIP1 SLC29A3 CCDC30 AP5M1 SNX24 ANAPC7 ANTXR1 NDRG4 ZNF202 PDCD6IP ANKLE2 RBM23 KCNJ14 LRRN1 SNX19 GNL1 MBD3 GINM1 PDCL UBAP2L RPP25 SUPT20H CACNA1C SARM1 ZNF605 PLPPR5 ECHDC1 ZNF429 RPS23 HAUS6 USP47 SNU13 PTCHD4 ZBTB7C MNMIP1 ID4 YPEL5 SIRAL2 N4BP2L1 GTPBP8 ARMCX3 ARL6IP6 EXT1 FARSB ANKRD29 DDX19A EIF1AX STK25 KIF2A RAB11FIP4 RAB39B HAUS2 EXD3 FAM227B MKRN2 KIAA0232 CCDC3 TFDP2 CHEK1 TERF2 CSNK1E FAM3C PACC1 DUSP28 ACOT9 SNAPC3 SLC30A10 PDZD2 FUT3 ZNF480 CSE1L MARCHF9 NUS1 DDX59 ATP2B4 WDFY1 SMUG1 TRIM24 LGALS8 PTGIS ELOB ATP6V1H SERINC3 H2AJ WDR53 CCDC122 USP9X YME1L1 SLC6A11 GALK2 GAB1 PPM1A PBX1 LASP1NB MRFAP1L1 XTBD1 CFAP119 UPRT BET1 TRIP11 KLHDC4 ZNF415 PCDHB12 TRIP12 KAZN C6orf120 FAM13C FUBP1 C1orf21 ABHD6 TMEM86B FBXO45 BNC2 ZMYM4 ID2 PDE4B SYT9 GRB14 RBM17 MYADM NKD1 ZFP28 RBL2 TXNL4A IFITM10 TM2D2 LRRC37A3 SIRAL1 TWSG1 AMMECR1 IST1 ZNF589 LANCL3 ATP6V0A2 TM2D3 FBXO10 FBRSL1 FH DEGS1 MANSC1 SMARCA2 DYNC1H1 ELAPOR1 ANKH MICALL2 ZDHHC15 PLXNA2 TM9SF2 ZNF616 SMIM7 ENDOV CHML ING1 ZBTB37 GTF3C1 CYP27A1 METTL14 MALT1 SATB1 POMT2 SMURF2 AMOT KNDC1 UBE2D3 MEX3B FBXO44 C1orf52 SMAD3 QTMAN CFAP410 MCM4 NUP93 RNF40 CDC27 NCOA1 ASPHD2 RUNX1T1 CNIH3 FAM120C ARID2 MED31 SIK3 JAKMIP3 GAS2L3 CASTOR2 SKOR1 CCSER2 LEMD2 ALKBH1 MRPL2 TPGS2 RIMKLA FLYWCH1 VSTM2A TMTC3 BPGM ZNF133 RMP64 RBM3 F11R GATAD2B OFD1 MAPKAP1 TMEM68 POLR2F FRZB TULP3 ZNF792 FEM1B SMIM14 CFAP43 EEF1AKMT4 ARL4A AP3S1 CLHC1 COX20 MARK3 TRAK1 ZC3H10 GDF11 CISD2 PCDH9 ZZZ3 SH3GLB1 DTYMK EIF4E2 SLC8A2 C10orf88 RAD1 TMEM237 PIGX CDK12 DISP2 ZC3H8 SLC38A6 TLE5 FLRT2 ZNF281 MFF ARMC10 CACNA1I ZNF507 CLPX DACT1 PLEKHF2 TUBGCP4 TOR1AIP2 USP15 FAHD2A MYO19 USP14 RAPH1 TASP1 FAM110D SLC45A4 PRRC2B LANCL2 MYH10 DDX52 HCFC2 CARNMT1 SNRPG FAM13B FAM120AOS RNF115 ERI1 SPARC VCF2 ZNF568 EIF2A PTGR1 PWWP3A PPP6C MPV17 TRAPPC12 OTULIN ZNF287 VPS33A GLMP SYAP1 SAP30L RUBCN CNN3 FTCD CYB5R4 CYP4V2 AK3 LMNA ALAD PDZD11 TRNAU1AP ECM1 COTL1 NFXL1 IDH3A AHCTF1 EME2 ARFIP2 ACTRT3 KCNH7 CLCN3 DERL1 PTPN4 ZNF614 TMEM59 ZNF24 MEOX2 TP53RK NDUFS1 SRD5A1 ZBTB2 PPP2R5E ZDHHC11 MICU3 ZNF850 GALNT13 PLEKHD1 SLC25A46 ZBTB21 SLIT2 RPL14 SLC12A5 ARL1 RAB22A PRKRIP1 AAGAB KLHL42 CDC37L1 ERCC1 UBAP1 WDR26 UBAP1L C2orf68 CENPN STK17A LETM2 MAP3K7 CHKA KCTD1 BUD23 ORC2 ATG10 REEP5 C14orf93 FBXO27 SCFD2 CEP41 QSOX2 MVD LTB4R CAPN5 RSRP1 TNIP1 HIBCH RPRD2 CATSPERG PRPF38A TMTC4 MRPL32 RAD51 COL18A1 AUNIP MCAT HIGD1A SIRT3 CNOT1 PXMP4 C3orf38 NUP88 CUX1 UBA52 UTP25 AZI2 CNIH1 DGKZ ANKFY1 KLHL8 MRPL57 UBE3C DVL3 MTFR1 SLC30A5 LEPROTL1 MTHFD2L TMEM141 AKTIP KCTD15 MSL1 STK24 MTHFD1L ATP13A4 MEIG1 IFT43 XPOT ZNF845 RDX CACNG5 KCNH1 CZIB TMEM131L DYRK3 FUNDC1 QDPR PLCB4 TCP11L1 ERBB2 MMRN2 ANAPC1 TYW5 TP53 TIMM29 ZSWIM7 ASB6 TSTD3P TMED10 BMP8A TCAIM BBS9 STAU2 TIAM2 PHF7 B3GALT2 CYP2R1 TADA2A MAPK13 ZNF829 MGAT2 RPS6KA2 YIPF4 ZNF738 PPRC1 NAA15 PRP4K GLRX3 CTC1 PGGT1B GK5 GPR27 KIN AZIN2 CFAP184 GART DTNA NEK4 DUSP4 ERMP1 TSPOAP1 KIAA1328 ALDH1B1

Column: media-4.csv--ALS_related
Genes (155): TMEM132B KCNG2 OPCML ALDH1A2 MOBP CCDC192 NUDT4 PROCR IFRD1 PIGL DPP6 B4GALT6 CLVS1 ASIC2 GSE1 TBXAS1 OLFM4 LRRC8C TBC1D1 MRAS FHDC1 HADH DACH1 CALML3 KDM4A IDE TRPM8 CFAP410 INPP4B PSD3 ERBB4 ADAMTSL1 SYNPO2 CREB1 SQLE CPNE4 CTDP1 SPP2 SLC9A8 WASHC5 AFF1 COMMD10 ARAP2 CNOT2 CTNND2 ATP2B2 SLC18A1 KLF6 ZNF746 ATXN2 WAPL SLC39A11 NME9 TSPAN9 ANK3 ARHGEF2 C4orf36 ANKS1B TFAP2A ETNPPL ZFYVE26 ARID1A EGR1 NRXN3 LAMA2 CAMK1G ST6GALNAC3 LAMA3 PTPRN2 MASP1 PTH2R CTDSP1 KCNS3 KIFAP3 ATXN1 HLA-DQB1 CREB5 ERGIC1 C17orf67 MORN2 DISC1 ANKRD29 C9orf72 PDLIM5 SLC9A9 PLXNA1 IQCF1 GRID1 PPP2R2D MOB3B ABCG1 LEF1 ATXN3 CAMTA1 TYW3 LDHC TNIP1 SARM1 PBDC1 METTL21A TBK1 SCN7A PTPRF ERICH6B SLC25A12 NFASC NT5C1A NPEPPS TARDBP ACSL5 CCSER1 NFATC2 APTX CALN1 MAPK1 RGS6 OSTC KCNMB2 SCFD1 PCSK5 ITPR2 RBMS1 KIAA0513 CENPV SUSD2 VIL1 SOD1 LIPC TIAM1 TAF8 ST3GAL3 ZFP64 STON1 UNC13A G2E3 STK36 ANXA3 YPEL1 STON1-GTF2A1L NEDD4L MACROD2 KIF5A KALRN SUSD1 HOXD10 ABCC12 ADGRD1 ITGA9 REEP2 CHODL CLCN3 PDGFRL EPB41 MYOM2 RBM19

Column: media-4.csv--FTD_related
Genes (22): CCNF TMEM106B RFNG FUS TBK1 GRN TIA1 SEC22B GFRA2 CHCHD10 CHMP2B TARDBP RAB38 C9orf72 TSBP1 CTSF SQSTM1 OPTN UBQLN2 MAPT ABCA7 VCP

Column: media-5.csv--gene_name
Genes (393): NAGK TM2D1 LRIF1 TCTN1 ATP6V1H TFB1M ERLIN2 EML1 NBPF11 DNAJC24 OXSM EFHD2 SMCHD1 CFLAR TXNL1 ZNF93 GSTO2 NGFR VPS53 KLF7 IFNAR1 UBFD1 LYRM2 ASPHD1 RUBCN SCN9A AMMECR1 RORA HNRNPA0 TNFRSF25 FAM110D RFNG NR4A2 BBS9 MAPK10 YARS2 MORC4 SLX4 DDX19A HNRNPR OXNAD1 ZFYVE9 ZKSCAN4 TPGS2 ZNF429 NDRG4 SNRPB2 ALG3 TIAM2 GPCPD1 ARL13B ZFP28 LRRTM4 ARMC8 ACP2 SCAF4 PSD2 TAP2 ZSCAN25 E2F5 TIMM23 GSS IER3IP1 ERCC1 ZNF423 POLR1A MSRB2 JMJD7-PLA2G4B ACHE SPRING1 ZNF595 PLPPR3 PPIE TAF10 PCDH7 STRAP ARHGAP22 PAK2 D2HGDH TNIP1 CEP41 JAK2 ARGLU1 MTERF4 RBM23 EXD3 SERGEF CGREF1 ACD ZNF438 NSMF SFXN4 CCDC30 EGFR COX7B TKFC ZFP62 DPH5 HS3ST3B1 ERMP1 RAC3 NTNG2 PTPRD MAGI2 STAU2 CNOT10 SMC1A SLC24A3 HMGB2 BLVRA FOXRED2 AP1M1 MRNIP SLC25A3 PLD5 NCSTN FAM229B NSL1 DUSP15 MPDU1 DROSHA GDAP1L1 BPNT1 ANXA7 STX5 ZNF749 DPYSL5 GLS PLPPR5 CHFR LPCAT3 ZNF287 SRD5A3 ERI1 NCKAP1 DYRK1B AP1AR INO80C FARSB RYK FAHD2B FGD1 SUGT1 PTEN LIAS RFC5 BTAF1 POLR2F ACOX3 LRRC75B ITFG2 CDK7 SHTN1 TXNL4A ENSA UBXN2B DRG1 COMTD1 FAM120AOS CD163L1 BCL11A SPATA7 SERPINB9 CDHR1 PRPF3 C2CD2L CCDC40 SPIDR LMTK3 KCNC4 KCNC1 ATMIN CREG2 IRGQ PEX5 THUMPD3 MOCS3 LIAT1 PPP1R11 TRAM1L1 SVIP PLEKHG3 CD58 GPRIN2 SEC24B TMEM200C UBE2E3 PPP1R12A PTPRN2 HECTD3 CTBP2 CEP15 SH3BP2 CHIC2 DTNA NDUFA9 ERI3 AZIN2 NME6 MOB3A ADGRB3 DNAJC10 ACKR1 VTI1A ADCY8 TMEM165 RNF40 RNASEH2B FHIT TANGO6 THOP1 SLC30A5 MXRA7 FAF1 PPOX PHKB KLHL32 P4HTM SPRED3 CNTN5 BCL2L11 ZGPAT PCDH9 SLF1 RPS6KC1 TAB1 LAMP1 SLC30A10 SLC6A17 FGF13 NCOA7 SNAPC3 RBM18 FH POLG2 GAB1 SURF6 AUTS2 USP47 METTL8 CHRNB2 COPS2 ASCC1 SAMM50 SNX14 SIX3 LUC7L3 AKIRIN1 NIT1 RITA1 DPYD RNF208 WDR4 MEOX2 ZNF138 IFITM10 SCFD1 GTF2H5 TBC1D22A MPV17 RNF122 PLXNA1 ZNF577 ZC3H14 ATG7 RPS6KA2 SERTAD4 BMS1 ZFYVE19 STK17A WDR18 G6PD ZMYM2 FGFBP3 ODAD4 SESTD1 ZNF230 OSBPL5 ZNF284 SNRK RPA1 C15orf61 QDPR KNDC1 ZNF20 RASA1 ELK1 NLE1 PURA SUMF2 PCBP3 KDM3B TRIM58 WDR12 UBE2W NUDT15 STAMBPL1 ALKBH8 MCTS1 STMN2 SYP TMEM101 HECW1 TIPIN TMEM68 CLHC1 SRRM4 CLINT1 ZMYND11 MEST AKTIP NDUFA5 WDR73 FRS3 ATRNL1 SCFD2 BRI3BP COX15 CCDC71L FAM185A FLRT2 FEM1A STK24 TLN1 PDHA1 AGBL4 ZNF574 NRG3 SWT1 CWF19L2 MFSD6 CNR1 MARK1 NUDT9 WTIP LRCH1 IMMP2L MRPL17 BRD4 VWA8 ZNF782 LACC1 CDK5R2 CADM1 PIK3C3 DIS3L2 UCN UBA1 DUSP3 PLGRKT SATB1 ADARB2 PDZD11 CISD2 SLC29A3 MROH1 NSUN3 ETFRF1 NCBP3 DIP2B RBBP5 ZNF384 RAB39B DDX25 ELAPOR2 LRWD1 KCNH7 GTPBP8 TSTD3P GPR173 PRDM13 PCDHA4 PRPF39 UQCRB TRIM23 GPAT4 PNP DIRAS1 ZNF207 SPRED2 MGAT5B ZNF589 PSMC2 ZNF517 RAB6C SHARPIN DLG2 TMEM63C DYNC1H1 VWC2 VLDLR DHRSX ADAM10
